Paper: PMC12538936
Gene lists read by software from the paper's tables and supplementary files (Rummagene). Names were converted to human gene symbols, whatever the organism studied; row order is not kept.

Column: 13100_2025_Article_378.nxml-Table_1-Symbol
Genes (29): ADAR ADARB1 APOBEC3A APOBEC3B APOBEC3C APOBEC3F APOBEC3G BRCA1 BRCA2 CDK12 ERCC1 FANCA FANCC FANCD2 FANCI MCM2 MEN1 MORC2 MOV10 PPHLN1 RNASEH2A RNASEH2C SAFB SETDB1 SLFN5 SLX4 TASOR TRIM28 TRIM5

Column: 13100_2025_Article_378.nxml-Table_2-Symbol
Genes (28): ADAR ADARB1 APOBEC3B APOBEC3C APOBEC3F APOBEC3G BRCA1 BRCA2 CDK12 ERCC1 FANCA FANCC FANCD2 FANCI MCM2 MEN1 MORC2 MOV10 PPHLN1 RNASEH2A RNASEH2C SAFB SETDB1 SLFN5 SLX4 TASOR TRIM28 TRIM5
